Paper: PMC5472888
Gene lists read by software from the paper's tables and supplementary files (Rummagene). Names were converted to human gene symbols, whatever the organism studied; row order is not kept.

Column: 12984_2017_Article_271.nxml--ETIOL
Caption: fourteen subjects with SCI were diagnosed with the spasticity syndrome (modified Ashworth score > **1**)  Individual SCI characteristics, and lower limb muscle and spasticity scores measured from the lower limb with the lowest total muscle strength score. Subjects without (1–7) and with the SCI spasticity syndrome (8–20) were recruited into the studyT12T11C3C4T10C5T6C6C2T5T8C7T3
Genes (10): C2 C3 C4A C5 C6 C7 CD1A CD2 CD6 SLC25A5
